Source: Rummagene, which extracts columns of genes from supplementary tables. Genes are given as human symbols even where the study used another organism, and not in the table's order.

Genes (32): MECOM, RAD17, SLC7A2, XRCC3, ATP11A, TLK1, MUTYH, DPY19L3, FIGNL1, TCP11L1, PHF7, DNAAF19, HYAL3, GPRASP3, ATF3, GSTT2B, XIAP, CYLD, DNAJA4, RBBP8, BTBD9, H4C15, STIM2, OASL, PHF8, SPAST, ZBTB16, WDHD1, FKTN, DSTYK, PEX26, SMC2
Column: 41598_2020_Article_63311.nxml--Gene_symbol
Caption: by miR-548aq-3p overexpression, 34 potential miR-548aq-3p targeted genes were identified (Fig. 8B and Table **6**)  Summary of RNA-seq and RT-qPCR results of potential miRNA-548 targeted genesmiR5480EMockATF3ATP11ABHLHB9BTBD9CCDC103CYLDDNAJA4DPY19L3DSTYKFIGNL1FKTNGSTT2BHIST1H2BCHIST2H4BHYAL3MECOMMUTYHOASLPEX26PHF7PHF8RAD17RBBP8SLC7A2SMC2SPASTSTIM2TCP11L1TLK1WDHD1XIAPXRCC3ZBTB16

Paper: PMC7176637
